Paper: PMC3231924
Gene lists read by software from the paper's tables and supplementary files (Rummagene). Names were converted to human gene symbols, whatever the organism studied; row order is not kept.

Column: 1475-2859-10-S1-S17.nxml--Receptor
Caption: signal to induce the production of cytokines, chemokines and other innate effectors (recently reviewed [**1**)  PRR, ligands and subcellular localizationTLR2TLR2/1TLR2/6TLR3TLR4/MD2TLR5TLR7TLR8TLR9TLR11NOD1NOD2
Genes (8): NOD1, TLR5, TLR2, TLR7, TLR9, NOD2, TLR8, TLR3
